Paper: PMC7910979
Gene lists read by software from the paper's tables and supplementary files (Rummagene). Names were converted to human gene symbols, whatever the organism studied; row order is not kept.

Column: foods-10-00228.nxml--Vital
Caption: followed by adding different amounts of water in a farinograph-E (Brabender GmbH, Duisburg, Germany) (**Table 1**)  Optimal kneading times determined by farinograph-E of the baking mixture and the weak wheat flour with 25% of the vital gluten samples G1–G10 as well as optimal specific volumes (mL/g) (n = 3) and corresponding water amounts (mL). Significant differences are indicated by different small letters (one-way ANOVA, Tukey’s test, p ≤ 0.05)G1G2G3G4G5G6G7G8G9G10
Genes (6): MSH5 CLIC1 BAG6 C6orf47 PRB3 GPANK1
